Paper: PMC12541085
Gene lists read by software from the paper's tables and supplementary files (Rummagene). Names were converted to human gene symbols, whatever the organism studied; row order is not kept.

Column: 41392_2025_2448_MOESM2_ESM.xlsx-Monocyte_PDR_signature-genename
Genes (634): RWDD1, S100A9, SPTLC1, ANXA6, MRPL53, VSIR, KDM6B, CD52, TRPC4AP, EIF4B, C1QA, SDHD, SEC61G, HNRNPUL2, LSS, VAMP2, SUMO2, CARD9, BRAT1, COX6A1, SMARCD3, PFKFB3, DGKQ, ADGRG3, CARS2, ARMC6, MED13, ARHGEF11, ABL2, NDUFA7, NAP1L1, ARC, MAF, IGSF21, TTC7A, FCAR, PRP4K, CHMP4B, ZXDC, CDK6, PLAAT3, SREBF1, PRKCB, CHMP4A, SASH3, RALGDS, GPR108, ELP3, GPI, ZFP91, NACA2, GUCD1, CD68, TIMP2, ALDH3B1, CDKN1A, TAGLN, FBXO11, RBP1, SIRPB1, EVI2A, MAMDC2, MOB1B, ST14, BHLHE40, HLA-DQA1, TMEM259, VMO1, SLC19A1, LAMB3, NABP1, SIRPB2, IRAK1, DDIT4, CXCR2, FDX2, POR, HACL2, RASD1, TUBGCP6, PYGB, C18orf32, SUN2, FN1, HBA2, BOP1, ACTR5, INTS11, PRMT5, CHST15, ICAM1, POLD2, DYNLL2, SNRPE, PADI4, DCN, TBL3, PRKCD, ATP5MK, SLC2A3, FLII, GADD45G, EFEMP1, GADD45B, PPP1CB, CLEC5A, UNC13D, STK40, ZNF703, MED15, SELL, TCTA, SRGAP2B, SF3B3, ANK3, SESN3, COPG1, ACKR3, RARRES1, RPN1, FBH1, CDA, PFKFB4, ATP5PO, PI16, LYPD2, FRMD8, HCAR3, HK3, LY96, ARL6IP4, FGD3, CD82, SLA, RASA4, KIFC3, CYB561A3, COX16, HECTD3, TTC31, TCN2, BBLN, SELENOM, MAN2B1, CYP1B1, TASL, GAPT, ZC3H3, PPP1R9B, ENHO, CD300LB, KLF10, TBC1D9B, C1S, IGFBP5, DENND3, DPP9, ICAM3, NAPA, PLAC9, VCL, RASSF2, KCNMA1, SLC2A5, HLA-DQA2, CDC42, SIPA1, PKM, LSM8, MED16, PREB, PSMA1, ANPEP, EIF2S2, FAM133B, KCTD10, PITRM1, TMEM163, SLC37A2, POLR2L, MLKL, SLC3A2, STEAP3, RHOC, NCF1, LILRA2, NDUFV2, CCR2, MIDN, ACOX3, ARPC1B, TBL2, TINF2, DENND1C, PARVG, NRP1, KRTCAP2, HES4, APMAP, UQCR11, LTB4R, FLNA, MVD, ADGRG6, USP10, TTLL12, DENND4A, FLOT2, YBX1, CARM1, GPSM3, TNFAIP3, SPP1, AQP9, TMEM256, FADS2, HDAC10, DDX41, MRPL12, FKBP1A, GNPTG, MYO7A, SLC25A45, TIAL1, ERH, TPD52L2, NUCKS1, UAP1L1, LRG1, CYP27A1, LILRA6, COLEC12, STK10, ADPRS, EIF4A3, PABPC4, CHCHD10, MMP24OS, PLIN3, ANXA2, THBS1, UGCG, TRPM2, SRPRA, PGD, SPSB3, RNF31, CCAR2, SLC25A1, LDB1, ASGR2, UBA52, ENG, PARP10, EFTUD2, ACTN1, PC, FEM1A, LSP1, RNF10, TPP1, PIK3CD, COPS9, CAPN2, RAP2A, DHCR24, NOP2, IL17RA, OAS2, VCAN, GYS1, C1QC, TBC1D2, GALNT6, HBA1, APBA3, PGM1, ZNF574, APEH, SIGLEC1, NDUFB8, CCDC86, AP5Z1, PLIN2, DGCR2, SIGLEC9, ITPRIP, FGR, FBXL6, NCF2, COX8A, TBC1D8, DNM2, SMOX, UBE2B, COLGALT1, CXXC1, GUSB, MIA2, NDUFB1, AATF, IFFO1, RAB8A, MMP14, COX20, CCN2, NHERF1, SLC8A1, MGP, USP5, AMPD2, ZNF428, IRF2BPL, FCHO1, MYCBP2, EDC4, DHRS3, PLK2, BHLHE41, FAU, GPR65, SERPINB2, KANSL3, NSA2, LTA4H, ZNF503, DDOST, GALNS, MTMR3, PTX3, CCDC88B, AOAH, LTC4S, AEBP1, SRP19, ELAC2, SMG5, HMGCR, ATP5MF, VPS39, LGALS12, GRK6, CD163, GPR155, POU2F2, MFNG, ENTPD6, LPCAT1, PTAFR, CD302, PLEKHA2, RTCB, SDS, TRAFD1, CD7, RPA2, SLC10A3, PARP6, CXCL9, CREM, GGTA1, SLC16A5, HCAR2, MVP, SNRPG, FNIP1, TOM1, C1QB, APOD, PFKP, LDLR, GAA, RRP12, FBP1, PCBP2, OTUD1, ARL2BP, HSPE1, ALDOC, SYF2, MAPK13, KCNN4, MCM5, CTSA, PTMS, OASL, THOC6, HK1, F13A1, ANTXR2, TTLL4, MFAP4, MAPKAPK2, PES1, SLC2A6, CPPED1, NDUFA13, MYO1F, MYBBP1A, ENO1, CCDC22, UBE2E1, KCTD12, EIF3B, PPARG, CXCL11, ACVR2B, C1orf56, CLU, ATP13A3, CLCN7, B4GALT1, PPDPF, XPNPEP1, P4HB, MARCO, ZNF593, ETFB, DHCR7, IKBKE, CLEC2B, JCHAIN, MZT2B, HGS, SGTA, ARAP1, YWHAG, COX7C, EEF1B2, FXYD6, AIDA, ATP5MG, CTSZ, ADCY3, SIGLEC7, TNFRSF10C, CMIP, ZNF185, RAB40C, PABPN1, NEDD8, RENBP, EIF3E, WARS1, UQCRB, FKBP5, JUN, DYSF, UQCRH, NUDT3, CKLF, SIGLEC10, ARAF, BLOC1S1, VSIG4, CTDNEP1, NSDHL, ARHGEF10L, SFRP4, ATP5ME, USP53, PTGER2, RGS10, RASSF3, KLF4, HSPA5, IGFBP6, CRIP1, SPATA13, LRWD1, SIGMAR1, P2RX4, CYFIP1, HES1, THEM6, MYD88, L3MBTL2, CTSL, GEMIN4, ACTMAP, AAK1, PPP1R14A, RHOT2, PLA2G15, DDT, TMBIM4, PFKL, ERCC3, RAP1A, GORASP1, RBM14, PSMA2, RHOB, HOMER3, WWP2, TCIRG1, SELENOP, PRDM4, G0S2, MTMR14, NOD2, LZTR1, ADIRF, FEZ2, ADM, MED24, GPR84, CSF3R, MNT, F5, TIMP3, RUNX1, KCNJ5, CXCL12, NF1, TBCD, FES, MOGS, DONSON, UPF1, CDK5RAP3, WDR26, FCN1, HINT1, HK2, GNGT1, SGSH, SULF2, HPS1, GBP5, COMMD6, AGTRAP, ATP13A1, PLA2G7, METAP2, DPP3, NDUFA11, BRI3, RSAD1, RNF26, AACS, UBXN11, SHISA5, PABPC1, S1PR4, NAGLU, UPP1, SLC38A10, HBB, PRRC2A, SAG, UQCRHL, NFAM1, HDHD5, GBA2, RNASEK, TELO2, CDCP1, LCP1, PTGDS, NAGPA, FERMT3, NICOL1, TSC22D3, ELMO2, MICOS10, PLOD1, SMAP2, ADGRE5, DPAGT1, PIK3R5, IL2RA, FHIP1B, PCP4, SLC11A1, HNRNPA1L3, TRIM72, NDUFC2, CLMN, PRAM1, MARCKS, ZFHX3, TM9SF4, NME2, EIF3J, TREM1, S100A8, TOMM7, CREBRF, USF2, SLC43A3, CLC, EVL, CSF1R, CHPF2, ADAM8, NCLN, SND1, NBEAL1, EMG1, GBA1, SYNC, RRAD, CD99, TBCA, TAP2, GMIP, AAR2, NUBPL, CDKN1B, TNFSF13, TYK2, ATP13A2, DDX56, HNRNPA3, MBD1, PPP6R1, IL4I1, ODF2, TPT1, EGR3, PTPMT1, EMILIN2, MMP9, PSMD2, TGFBRAP1, FBLN1, CD300E, PET100, SCD, IFI30, USPL1, PITPNM1, ATG16L2

Column: 41392_2025_2448_MOESM3_ESM.xlsx-CD31low_anti-VEGF_DEGs-GeneName
Genes (165): PCOLCE2, DCPH1, SPHK1, GCLC, ZBTB21, ABLIM1, ADORA2B, PCYOX1L, TJP2, SOD2, SCML4, WHR1, KIAA0513, AMFR, VWA5A, ACOT11, GPR162, SUCLA2, STX18, HECTD3, MICAL2, ABRAXAS2, KLF12, DGKQ, IL1A, ERRFI1, TNFRSF25, SARDH, TENT5B, BCL11B, ARMH3, ARC, FEN1, PYGM, VSTM1, C1orf167, APOBEC3A, SPRYD3, GEMIN8, PRDM4, INVS, FGD4, MTRR, SEPHS2, CAPN5, SLC44A1, G0S2, ARL5B, MOB3B, CYP2S1, DNMBP, AQP9, TMEM52B, CDH5, ANPEP, DCUN1D5, NFKBIE, SH2D3A, GEM, PHETA2, H2AC25, TIMELESS, TMIGD2, ALKBH1, ANK3, ALDH4A1, TP53INP1, ZC3H3, HPSE, GINS4, PTX3, TOMM40L, DOLK, NIP7, CAMK4, FLNB, NEK8, HSBP1L1, IPO5, SLC36A1, CNTNAP1, CDADC1, TRIB3, SLC25A29, ZSCAN31, CRIM1, SYT11, SAMSN1, TDRD7, ACOX2, LLGL2, HLX, AEN, ADGRE3, LTB, MINDY1, GCNT1, TRIM25, CDKN1A, ADGRE1, IQCE, ODF2, UBASH3A, PLAUR, GPBAR1, CST6, MCEMP1, CPSF4, AAK1, LGALS2, GFM1, LACC1, ZNF140, CD6, NOP53, CCR7, MAP3K20, TUBD1, KLF11, FGR, SRC, ZNF71, GCC1, PLAGL1, TST, HES1, GCFC2, NFE2L3, SOCS3, MED22, CD7, MCM2, MMP19, NCR3, SMARCD2, CD244, NLRC4, PID1, CDC23, WDR47, CDK5, EFL1, WNT10B, MTM1, ADPRH, SLCO3A1, CD3D, ZMIZ1, OFD1, CAMLG, CCL20, INIP, SDC2, PCBD1, TC2N, EDA, PGGHG, MTMR11, LEF1, FPR2, PLA2G7, ITPK1, THBD, B3GNT8, ARFIP1

Column: 41392_2025_2448_MOESM3_ESM.xlsx-Sheet1-GeneName
Genes (165): ABLIM1, NCR3, SOCS3, SYT11, PTX3, GCC1, C1orf167, LLGL2, LACC1, NEK8, HLX, SCML4, G0S2, ACOT11, HSBP1, ARC, DGKQ, ZNF140, GPBAR1, LEF1, PID1, SAMSN1, GCFC2, ADORA2B, MTM1, CAPN5, GEMIN8, PLAGL1, TMIGD2, TRIM25, ANPEP, IPO5, SDC2, SOD2, INIP, KLF11, HPSE, TMEM52B, CAMLG, ZSCAN31, NLRC4, TJP2, LGALS2, FGR, SLCO3A1, ARFIP1, B3GNT8, CCL20, HECTD3, CRIM1, DOLK, MICAL2, ZNF71, FPR2, SPRYD3, KLF12, PGGHG, PCOLCE2, TP53INP1, VSTM1, GEM, CNTNAP1, CD6, MED22, ADPRH, MMP19, VWA5A, FEN1, BCL11B, ALDH4A1, PCBD1, LTB, ADGRE3, MCEMP1, CDH5, CYP2S1, SEPHS2, PLAUR, STX18, DNMBP, SMARCD2, DCUN1D5, GPR162, ARL5B, ANK3, CD7, TRIB3, SLC25A29, APOBEC3A, SARDH, CDC23, CDKN1A, TDRD7, CD3D, SLC44A1, TNFRSF25, FLNB, ZC3H3, FGD4, GINS4, SUCLA2, GFM1, ACOX2, THBD, CDADC1, EFL1, ERRFI1, CCR7, MCM2, MOB3B, CD244, CST6, AQP9, GCNT1, CDK5, SRC, WNT10B, AEN, ITPK1, NIP7, TIMELESS, PRDM4, PCYOX1L, SLC36A1, ABRAXAS2, TOMM40L, PLA2G7, TENT5B, NOP53, ADGRE1, CAMK4, OFD1, MINDY1, MTRR, SH2D3A, TUBD1, PHETA2, ZBTB21, TC2N, MAP3K20, HES1, IQCE, IL1A, TST, UBASH3A, ALKBH1, KIAA0513, CPSF4, INVS, MTMR11, DCPH1, NFKBIE, AAK1, PYGM, ZMIZ1, WDR47, AMFR, ARMH3, NFE2L3, WHR1, GCLC, SPHK1, EDA, H2AC25, ODF2

Column: 41392_2025_2448_MOESM4_ESM.xlsx-PDR_EC_Signature-genename
Genes (755): S100A13, ANGPTL2, HSPA1A, NDUFA2, NICOL1, ATP5MG, GCSH, CCDC71L, HMGXB4, SNRPG, LSM6, CKB, ITGB2, THAP5, RUNX1T1, TYROBP, CCL3, VSIR, CD300E, NCF2, DDX21, EEF1B2, ATP5PO, LSM5, PCDH12, NOMO2, IL4I1, PDCD5, UQCC5, PARL, TSPAN15, OCLN, SNRPN, EIF3J, TOB1, DAZAP1, TOMM5, CTSB, SIPA1, CAMLG, LARP7, CDO1, COPS9, PURA, SPP1, PLEK, CETN3, PDE6A, CD44, LUC7L3, JUND, PTPN6, PCGF2, C1QC, LOC102724971, MS4A7, DNAJB2, DOCK8, ANKRD29, HMOX1, DKK2, CPLX1, MCM5, PHF14, COX7A1, PRR29, ROM1, ID3, RHOB, NDUFS4, FLVCR2, IRF5, ANKRD12, EXOC3L1, MZT2B, NHERF2, ALOX5, COL1A2, NSRP1, PXDN, FRYL, HCK, PTPN12, DPM3, CXCL8, CNPY2, COX7B, MFSD12, EEF1D, PPP1R14A, RGS2, FOXC1, PTGDS, CLU, LSM7, CTNND2, TCEAL2, BOD1, POLR2L, ENY2, RBP3, DPEP1, FGR, FMO2, CBX6, BIN2, SLC19A1, COL3A1, KRT10, ELK4, TIMP2, ZNF503, CDKN1C, COX16, FEZ2, TAGAP, CD14, PADI2, NME2, AFAP1L1, NEDD8, LSM3, CAMTA1, PLOD1, IRF8, EMILIN2, CHMP4B, PFDN2, KCTD12, NDUFA1, CP, AIPL1, CMTM8, LILRB2, USP34, ATP5PF, PAK1, RAB12, NAGLU, OMD, LMO2, FCER1G, RHBDF2, PPDPF, SOX18, IGFBP3, ANXA3, CENPB, NCF1, MRPL12, TCIRG1, CYP27A1, NDUFS6, CCDC71, CDC26, NPHP3, COL5A2, CCNI, SLC2A4RG, FPR1, S100A6, CXCR2, GNGT1, SLC29A1, AIF1, UQCR10, BEX5, LMO4, LYN, LRRC25, NCF4, BDKRB2, COX6C, WFS1, KLF2, HSPB1, BRI3, TNFSF10, NINJ1, MYO1B, CD53, MRPL23, PGF, FKBP1A, EMC10, PDE6G, IRF2BPL, CLEC2B, SRP19, TRA2A, ATP5MK, ANGPT2, MAFK, PALD1, GRINA, CD99, OST4, FOLR2, TNRC6C, DUSP26, H4C3, COPG1, LCP1, SLC5A6, MMP9, MRPS18C, TGFBI, MAPKAPK3, IDH2, SLC8B1, WTIP, NAP1L1, PFKP, MSI2, OAS2, SIGLEC1, CRIP1, PABPN1, KDM6B, NAA38, SLC2A5, RASSF2, SLCO2B1, FERMT3, RAD23B, RS1, PPP3CA, POLE4, MYO1F, SMAP1, LSM8, JSRP1, RGL1, SNAP25, MAPK3, ACOT7, ADRA2C, RCVRN, RTF1, OSM, USP53, CD86, CDK5RAP3, PLAAT4, DDT, RBP7, COL6A2, CSNK2B, UBALD2, HNRNPUL2, YTHDC1, CNGA1, RING1, MPEG1, C1D, TAF1D, JAML, APLNR, LITAF, TSLIG3B, CD276, DONSON, ATP5ME, MZB1, BORCS7, ARHGAP4, TMEM141, FCGBP, NSA2, UQCR11, SLC7A5, MSRA, GTF2A2, SNCG, PIK3AP1, NDUFA3, DNASE1L3, TRPC4AP, NAPA, HK3, PCP4, KRTCAP2, AUTS2, SEM1, NDUFA7, GTF2H5, SLIRP, SMDT1, COL1A1, SSTR1, PTRH1, POLR2K, MYD88, TK1, ID1, SDHD, ERH, UNC93B1, PHYHD1, PCDH10, LGALS3BP, IER3, ARL6IP4, NKAIN2, PARVG, ALOX5AP, TCEAL3, CWF19L2, MAN2B1, APLN, YBX1, FLII, ECSCR, NOS3, TYK2, NACA, ATP5MF, SEC62, LTC4S, GBP7, HIPK2, CFDP1, KTN1, NDUFC2, TMEM126B, EXOC3L2, ATP13A1, COL4A2, NDUFB4, FCGR2A, YAP1, SCARB1, RASSF3, NID2, BMPR2, PTGIS, NSUN6, SH3TC1, COMMD6, DMAC2L, CFD, FOLH1, HNRNPA3, PRKCB, STAB1, MAPK11, USP51, ZFHX3, UQCRB, NDUFAF2, CYBB, GNAT1, LSP1, SLC38A10, ZBTB44, RPP21, B4GALT5, TFPI2, FGF7, PDE6H, HRCT1, IMPG1, ZNF593, FCGR3A, PPP6R1, SRPX, UXT, SYNJ2BP, RSPO3, PLA2G15, NR2E3, POMP, C1QA, C5AR1, TRAFD1, SREK1IP1, MLLT1, COX7A2, S100A9, VCAN, COL4A1, TMEM258, CSF1R, OGN, PLCB2, PLAU, ELAVL3, MNT, NBEAL1, HINT1, THY1, LOXL2, UQCRQ, FGF2, EHD2, TREM2, GAA, ATN1, GPR183, C11orf96, TMEM160, FLT3LG, SLC5A10, MIDN, TTLL12, LRRC8A, PI16, MRPL33, NDUFA13, NTN1, COX6B1, GARRE1, SMPD4, BTF3, NFIB, AHI1, PIN4, SERPINA1, RGCC, NDUFB2, RTBDN, BRAT1, CA2, UPF2, PITX2, COLEC12, EIF1AY, PPP2CB, ZNF385B, LAIR1, ROMO1, RGS5, UBD, F13A1, FCGR2B, RASAL3, NACA2, APOE, BEX1, FAM133B, ADM5, CXCL16, ENO3, VAMP2, ZNF385D, TIMM8B, EIF5B, COTL1, IHH, PYGB, MICALL2, SIX3, PBX2, MFSD2A, LAMB1, PLAUR, EPB41L3, NDUFV2, BEX2, MS4A4A, TOMM7, PRP4K, PGRMC2, TAP2, BACC1, MRC1, FMC1, GBA1, RRP15, FN1, C1QB, PCBP2, NDUFA11, KCNQ1, ESF1, CSF3R, PLSCR4, CD163, PTN, HK1, FLT4, NDUFB8, C12orf57, VSIG4, KLF16, P3H1, LOC102723407, PARP10, PRKCD, NPM1, COLGALT1, SNX32, TPT1, DDX17, PFKFB3, AIDA, NUDT3, MIX23, TMA7, EDN1, NDUFC1, PRPF19, COX7C, SKI, PTMS, ARHGAP30, UBE2V1, MCAM, ASS1, PLAC9, GPNMB, C19orf53, C1orf162, SAT2, APP, GATA3, HNRNPA0, IER5L, MS4A6A, EGR1, MOB4, GALNT18, SEC61A1, THEMIS2, EMG1, SASH3, HCLS1, FCN1, CD4, DOCK2, TRIM56, TBCA, CX3CR1, TANGO2, CXCL12, TBXAS1, TAF15, LYVE1, PSMA2, NOVA2, UCP2, ERF, MOSMO, CRIM1, ATG9B, ARNT2, CHCHD10, ADIRF, ARPC1A, SERPINE1, YAF2, AFDN, AAK1, MARCO, POLR2I, PFDN5, UBE2B, ATP5MJ, CAPG, SNRPE, DNAJC19, RBX1, MEIS2, CORO1A, KHDC4, ATP5F1D, SLC35E4, LAPTM5, JUP, CRABP1, SNRPF, ACVR2B, GM2A, DMKN, MICOS10, HSPA1B, TMBIM4, ARHGAP45, MTLN, ANP32B, SNRPB2, DYNLL2, QPCT, LARP6, RAB5C, NDUFB1, SPATA13, ZMAT2, YY1, EDC4, KLF4, SLC11A1, COL15A1, ELOB, C2CD4B, LAT2, C19orf33, PDC, KLF9, PLVAP, DHX36, PSMA1, GIMAP7, HSP90AA1, COXFA4, SYT15, NABP2, MT1X, CCDC59, CDKN1B, SSBP1, GUCA1A, CMIP, UBL5, MLLT6, FAU, TM4SF1, PCDH11X, HDAC10, DDX18, TBCD, RARRES2, RHO, LEPR, PET100, FCGR3B, XIAP, PTPRC, OTUD7B, PILRA, METAP2, DOK3, THSD7A, IL10RA, CORO1C, MBD6, UBE2E1, C1RL, LGMN, COX20, NID1, RASSF5, SYK, CPLX4, RBM26, SAG, IFNG, MAP1S, IER3IP1, SEC61G, TMEM256, RDX, SPARC, PTAFR, EFTUD2, NUCKS1, ESM1, SEMA3E, ZFP36L1, NPL, ADGRE5, ARAP1, EIF1B, NFIX, BBLN, VANGL2, ATP1A2, RNF11, CCL14, HSPE1, SF3B6, RNF145, COX8A, GSTM1, COX17, EGR3, PABPC1, NAGA, SPSB3, SNX22, EIF1AX, POLR2J3, SVIP, SELPLG, YWHAG, PCDHGC3, GABRD, ITGA5, QKI, INTS6, SYF2, TMEM88, CD83, AOAH, RYBP, VARS1, RASA4, C3AR1, RACK1, LYZ, RBIS, TMEM127, ZNF428, SFRP4, ATP5F1E, MPHOSPH8, MRPS21, MT2A, SORL1, EEF1E1, TCEAL9, RERGL, RGS1, ATP6V1C2, MAP1LC3A, BLOC1S1, CEBPB, FJX1, RWDD1, SMAP2, OLFML2B, FZD8, KRT222, PRRC2A, ATOX1, ELOC, PLA2G5, IL16, SUMO2, OAF, PHF5A, CXCL2, ATG9A, ARPC1B, RAP1A, MAPKAPK2, H3-3A, LSM2, UQCRH, EIF2S2, AMPD2, CPVL, WIPF3, CYP1B1, CCR1, BCAM, FDX2, NDUFS5, CKLF, HNRNPA1L3, MMP24OS, RTN4, TIAL1, UBA52, HES1

Column: 41392_2025_2448_MOESM5_ESM.xlsx-OIR_EC_Signature-genename
Genes (713): ARPC5, COL4A1, FN1, MARCKS, CXCR4, PTN, CORO1B, TSPAN6, ID3, CD151, HMGN1, GLS, AKAP9, PDZD8, TSPAN2, PDE8A, BRD3, PABPC4, ECSCR, DYNLL1, RAMP2, GSTA4, CRIP2, CANX, PCDH17, XBP1, PROM1, EGR1, LTBP4, TIAL1, DUSP6, CALD1, IER2, CRIPT, MXRA8, TFRC, LSM14A, LEO1, LRRC8C, EIF5A, GPCPD1, LOXL2, GNG11, CTSH, LAMC1, EIF5B, ANGPT2, R3HDM2, GTF2I, CD82, PRRC2C, LEPROT, TIAM1, TMEM33, SEMA3C, HMG20B, RORA, SEC31A, TTC3, CAPZB, VTN, UBE2R2, FERMT2, PCDHGA9, SH3BGRL, KIF5B, CDH13, HIPK3, MYADM, SHE, ADAMTS1, TCP1, NUDT4, AKAP8, PRPF40A, PRDM1, ITM2C, MAPRE1, CALM2, ATP5F1D, PSMD6, FSTL1, MINDY1, MYH9, RHOA, ITGA4, NDUFA7, HNRNPL, ANXA5, RNF216, GABARAPL1, KCNJ2, PTPRK, EPB41L2, YBX1, ZDHHC20, NRP2, NFE2L2, SEC61B, NDUFA13, PNPLA2, PPP2CA, ALG14, ATP5F1E, CHST1, LSM4, ABCC6, MFSD2A, HNRNPC, SLC29A1, NECTIN2, RPL37, TNFAIP1, ACTN1, EIF2S2, MT-CO1, VIM, MYL12A, IMPA1, SLC39A10, PSMB1, FILIP1L, SUB1, CCNL1, RPSA, GNG12, H1-0, PRPF6, SENP6, NCOR1, MTPN, RASGRP2, RPS7, ESM1, PPP1R12C, CCT8, MAL, MYH10, EPAS1, MCAM, RPS2, PTP4A2, UBE2D3, LRRFIP1, KANK2, PSAP, RPL7, RWDD1, NOX4, SART1, LIMS1, H3-3A, CRBN, PSMC1, FLNA, ARPC2, AQP11, GABARAPL2, DNAJC5, TXNIP, TM9SF3, COTL1, RBM25, PRKRIP1, ARL6IP5, CAPNS1, SH3BP5, COX7A2, BRD4, ATRX, PLXND1, SRSF11, WWTR1, CRLF2, COX7B, WAPL, PTPRR, CNN2, HNRNPA0, SOX4, ACTG1, TCEAL9, GNAI2, HSPA5, TPR, CLIC5, ADM, EVA1B, COMMD1, FLNB, ZC3H13, PCNP, SELENOP, PAK2, ATP5IF1, CDC42EP3, KIF26A, ROCK1, NISCH, SERINC3, CCDC85B, DHRS3, TMEM176B, TIMM13, ZCRB1, PPM1F, PHC2, RRBP1, RPS25, KTN1, BTG2, SLC2A1, PRPF38B, SLC40A1, PABPC1, CTSL, JUNB, SLC6A6, TRIOBP, TAGLN2, CSNK1E, MDH2, MAP3K11, PARVB, RPN1, RPLP0, GDPD5, ORMDL3, TSC22D1, ARHGEF5, CDK4, UBA52, DPYSL2, RO60, NPDC1, PGLYRP1, NOP53, POR, DLC1, PCP4L1, RPS20, INKA1, RBM27, ACER2, STAB1, CCM2L, HMGCS2, SERPINE1, RIOK3, NDUFB7, ARL4A, PLXNA2, SRSF6, RHEB, ATP5PB, SURF4, ABCG2, CD93, EHD4, PXDN, NHP2, CEACAM1, SMARCA4, KHDRBS1, RPS28, TPM1, GLRX5, HJURP, CCN1, LIMS2, CMC1, TMSB10, VASP, ARHGAP29, ANXA6, SMC2, FKBP1A, RPL39, RAB2A, ROCK2, ATF3, PRKCE, PDCD4, TOP1, EIF4EBP1, TSPAN18, SMARCA5, APLP2, IGFBP4, FUS, IER3IP1, SLC19A3, SERBP1, CTSA, EAF1, PRNP, SRSF10, RBM17, EEF1D, HSBP1, HINT2, NR4A1, TES, RGS16, MGA, ARF4, STK25, VWA1, TUBB6, CLTA, YWHAH, PSMB4, PAFAH1B2, MEF2C, SSB, PLIN2, MACROH2A1, DDX1, PRKAR1A, PLS3, ABI1, VWF, CPE, RTN3, CLDN5, PPIC, C12orf57, DCBLD1, TIE1, SPTLC2, ID2, PLK2, MMRN2, DDX5, GGTA1, UBL5, EIF5, PTGR3, DUSP1, LY6S, HNRNPA2B1, HDGFL2, SRGN, KDELR2, MAP3K1, CHD4, SHOC2, ANP32A, MAP4K4, CD34, EOGT, PTMA, SNRNP70, EHD2, ATXN7L3B, CMTM8, RTF1, JUND, MYL12B, ELK4, TPD52L2, JAM2, SLC25A4, CGGBP1, CTNNA1, PCBP2, HDLBP, BCR, PPP1R15A, MMP14, NAP1L4, SLC16A1, ETNK1, RBM39, TNFRSF19, EML1, NOP56, SLK, DCAF6, TDRP, S100A11, SERPINH1, LAMB1, RNF181, CAVIN2, FKBP9, UBB, COPA, RFLNB, JUN, EEF1A1, METAP2, LSM2, RALA, MYL9, SMPDL3A, HIF1A, MTDH, COL4A2, RNF144A, F2R, GNB2, KDR, ACTR3, SAT1, GNG5, FOS, PEAR1, CCNT1, PLCG1, NPR1, SYNCRIP, RNASE4, VCF1, AIFM1, RSBN1L, ENG, NECAP2, MTCH1, LCP1, STRAP, MYL6, HES1, QKI, CCND1, VAT1, RTN4, RHOB, SOX18, HNRNPU, SERP1, SRF, GAB1, ODC1, S100A6, LY6E, SEC63, ST6GALNAC2, BPNT2, OPN1SW, SF1, RGS5, CYC1, NUCLEOLIN, EID1, STK40, SLC25A39, EIF4E2, AP3D1, PTP4A3, TLN1, ACTN4, HTATSF1, WFDC1, DNAJB11, YWHAB, MT-ND2, COL18A1, MCL1, FSCN1, NRP1, LGALS1, ITGB1, PAQR5, HDAC7, RPL14, SRP9, KDM2A, ST3GAL5, MYO1B, FOSL2, WSCD1, BRD2, TMEM219, SLC12A2, GPIHBP1, NHERF2, DTX3L, NEDD8, EIF3F, PIM3, RGCC, ITM2A, ISG15, FLT4, UQCRFS1, NOL7, MPHOSPH8, LMAN2, CLIC4, IGF1R, IPO11, ETS2, KDM1A, JAG1, CBX6, IGFBP3, SERPINE2, ANXA2, CAVIN1, ATP1A2, ITPR1, PALD1, REXO2, TPM4, ELF2, CAVIN3, RAN, CD200, GLRX2, CNN3, EIF3C, PFKP, SPATA13, APLN, RPS16, SNX2, SMAD5, SH3GLB1, SPPL3, ATXN2L, EIF3B, PLLP, FAM133B, UCP2, RAP1B, FCGRT, REEP5, PRDX4, MSN, CORO1C, GPX8, CDC50A, TPRG1L, SLC38A2, EIF4G3, PDLIM1, PFN1, PELP1, PRSS23, VAMP3, SCP2, RPS18, CCN2, CEMIP2, ATP5MF, PMEPA1, MYO10, COX5A, TGFBI, GIMAP1, GNB4, TNRC6A, RRP1, CKAP4, SLFN5, MEOX1, VMP1, TMEM252, ZNF148, AKR1A1, POMP, CFL2, MPZL1, CFLAR, SPOCK2, ACAT1, PDLIM7, CRIM1, NUS1, CSNK1A1, GLUL, CLTB, PIEZO2, CTTN, APP, RGL1, PDGFB, PKM, GUCY1B1, FTH1, GRAMD1A, YME1L1, LPP, BCL7B, DHRS1, POLD3, MAF1, CLEC1A, PPP1CB, RPL36, PLOD1, FAM107A, S1PR1, ATF2, STT3B, GLUD1, EEF2, TTYH3, PDE4B, ID1, BGN, IGFBP7, RPL18A, KPNB1, PDCL3, CRK, REEP3, APLNR, RNASEH2C, ATP5ME, RANBP1, PAFAH1B1, NES, AIMP1, FAM3C, NOTCH4, MAP1LC3B, SLCO1C1, PSMA7, HSPG2, SMAD1, MVK, TMEM165, TSEN34, DNAJA2, PTPRG, PALMD, ACIN1, SLC25A5, BAMBI, EMP1, ERG, CMTM3, CTSB, SMTN, RHOJ, P4HB, SNRNP48, RASIP1, EXOC3L4, FAM43A, MT-ND5, COX8A, MVB12A, LITAF, PLTP, APOLD1, CYB5R3, RAB11A, GGNBP2, NDUFB5, MAP4K2, NDUFC1, ECH1, IL10RB, ATP5F1B, TCF4, SPRY1, SH3BGRL3, PDIA3, CASTOR1, SLTM, GBP2, SARAF, TMEM50A, RAC1, SELENOM, SERPINB9, CCDC141, PPP2R2A, ARPC1B, YWHAG, SLC22A8, MAGED1, DNAJC1, FAM162A, PNISR, EIF4G1, CHST2, TFPI, TSC22D3, RPS8, SRRM2, UNC5B, NID1, HSPA1A, CXCL12, RAB14, COX4I1, ZEB1, ITSN2, MAST4, LAMA4, AP1S2, GNG2, RPS9, SNRPF, MRPL52, TBL1X, RPLP2, NARS1, MCRS1, CFAP20, BIN1, RPL22, M6PR, RPL13, INF2, EIF1B, PTMS, ETF1, CTTNBP2NL
